Source: Rummagene, which extracts columns of genes from supplementary tables. Genes are given as human symbols even where the study used another organism, and not in the table's order.

Genes (821): A2M, ABAT, ACAA2, ACACA, ACACB, ACAD8, ACAD9, ACADL, ACADS, ACAT1, ACE, ACOX1, ACSBG1, ACSL1, ACSL4, ACTA2, ACTG2, ACTN1, ACTN2, ACTN4, ACVR1, ACVR2B, ACYP1, ACYP2, ADCY5, ADCY9, ADD3, ADH1C, ADH5, ADHFE1, ADIPOQ, ADIPOR1, ADIPOR2, ADSL, AGA, AGPAT4, AIFM1, AIFM2, AKR1A1, AKR1B10, AKR1D1, AKT1, AKT2, AKT3, ALAS1, ALCAM, ALDH1A1, ALDH1A2, ALDH1A3, ALDH2, ALDH3A2, ALDH9A1, ALDOB, ALG6, ALLC, AMH, AMN, ANPEP, ARC, ARHGEF6, ARHGEF7, ARNT, ARPC3, ARSD, ASL, ATF2, ATF4, ATIC, AXIN1, AXIN2, B4GALT1, B4GALT2, BCAR1, BCKDHA, BCKDHB, BCL10, BCL2L1, BDH1, BDNF, BID, BIRC2, BLNK, BMAL1, BMAL2, BMP2, BMP4, BMP5, BMP7, BMPR1A, BMPR1B, BMPR2, BTK, C1QA, C7, C8B, CACNA1C, CACYBP, CALM2, CAMK2A, CAMK2B, CAMKK2, CAPN1, CAPN2, CAPN3, CARD11, CASP1, CASP2, CASP3, CASP6, CASP8, CASP9, CAV1, CAV2, CAV3, CBL, CCL20, CCL3, CCND1, CCND2, CCND3, CD247, CD28, CD3D, CD3E, CD4, CD40, CD40LG, CD81, CD8A, CD99, CDC20, CDC27, CDH2, CDH4, CDH5, CEL, CER1, CFL2, CHRD, CHRM2, CHRM3, CHUK, CISH, CLC, CLDN1, CLDN15, CLDN2, CLDN3, CLDN5, CLOCK, CMAS, CNTF, CNTN1, CNTN2, COL11A1, COL17A1, COL1A2, COL2A1, COL3A1, COL4A1, COL5A2, COL6A1, COL6A2, COL6A3, COMP, CPEB1, CPT1A, CRH, CRHR1, CRK, CRY1, CRY2, CSK, CSNK1A1, CSNK1E, CSNK1G1, CSNK2A1, CSNK2A2, CTBS, CTH, CTNNA1, CTNNA2, CTNNB1, CTTN, CXCL12, CXCL14, CXCL8, CXCR4, CYP1A1, CYP1A2, CYP26A1, CYP2C18, CYP7A1, DAAM2, DAP, DBI, DBT, DCK, DDOST, DERA, DFFB, DGKD, DGKI, DHRS3, DHRS7, DIAPH2, DIAPH3, DKK1, DKK2, DOLPP1, DPAGT1, DPM1, DPYD, DPYS, DPYSL2, DUSP1, DUSP6, DYRK1A, ECI2, EDA, EDA2R, EDAR, EDEM1, EFNA5, EFNB1, EFNB2, EIF2AK2, EIF4E2, EIF4EBP1, ENO2, ENTPD1, ENTPD2, ENTPD5, ENTPD8, EP300, EPB41, EPHA2, EPHA3, EPHA4, EPHA5, EPHA6, EPHA7, EPHB1, EPHB2, EPHB3, EPHB6, ERBB4, ETS2, ETV6, EXOC3, EXOC4, F13A1, F2, F5, F7, F8, F9, FAS, FASLG, FASN, FBP1, FBP2, FER, FGB, FGD3, FGF1, FGF10, FGF12, FGF13, FGF14, FGF18, FGF19, FGF2, FGF3, FGF4, FGF7, FGF9, FGFR1, FGFR2, FGFR3, FGG, FH, FHIT, FLNB, FLT1, FLT4, FMR1, FN1, FOS, FOXO1, FST, FUT8, FYN, FZD1, FZD10, FZD2, FZD3, FZD4, FZD5, FZD6, FZD7, FZD8, FZD9, GAD1, GAD2, GALM, GAPDH, GART, GATM, GC, GCK, GCLM, GDF5, GH1, GHR, GIT1, GJA1, GJA4, GJA5, GJA8, GJB1, GJB6, GJC1, GK, GLG1, GLO1, GMPS, GNA11, GNA13, GNAI1, GNAI2, GNAI3, GNAS, GNPNAT1, GPX4, GRB2, GRIA2, GRIA3, GRIN1, GRK4, GRM5, GSN, GSTA1, GSTA3, GSTK1, GSTO1, GSTT1, GSTZ1, GUCY1A1, GUCY1B1, GYS1, HADHA, HADHB, HIBADH, HINT1, HIPK2, HK1, HK2, HLA-DMA, HMGCL, HMGCS1, HPRT1, HRAS, HSD17B4, HSD17B7, HSD3B7, HSPA5, HSPA9, HSPB1, HSPB2, ICOSLG, ID1, ID2, ID3, ID4, IFNAR1, IFNAR2, IFNG, IFNGR2, IFNLR1, IGF1, IGF1R, IK, IL10, IL10RB, IL12B, IL12RB2, IL13, IL13RA1, IL15, IL17A, IL17RA, IL1B, IL1R1, IL2, IL20RA, IL21, IL22RA1, IL23R, IL2RG, IL4, IL6, IL6ST, ILK, INHBA, INS, INSR, ITGA1, ITGA11, ITGA3, ITGA4, ITGA6, ITGA8, ITGA9, ITGAV, ITGB1, ITGB3, ITGB5, ITPA, ITPR1, JAK1, JAK2, JAM2, KAT2B, KAT6A, KAT6B, KDR, KIT, KITLG, KRT14, KRT15, KRT19, LAMA1, LAMB2, LAMC1, LAMC2, LCAT, LCMT1, LCP2, LCT, LDHA, LDHB, LEF1, LEFTY2, LEP, LEPR, LIFR, LIMK1, LIMK2, LLGL2, LMNA, LMNB1, LMNB2, LMO7, LPL, LRPAP1, LTA4H, LYN, MAGI3, MAN1A1, MAOA, MAP2K1, MAP2K2, MAP2K3, MAP3K2, MAP3K3, MAP3K4, MAP3K7, MAPK1, MAPK11, MAPK14, MAPK8IP3, MAPK9, MAPKAPK5, MASP1, MASP2, MBD2, MCCC1, MCEE, MCM2, MCM3, MGAT3, MGAT5, MGLL, MID2, MMP2, MMP7, MMP9, MPL, MRAS, MRM2, MST1, MTMR6, MYH10, MYH9, MYLK, MYLK2, MYT1, NAAA, NANS, NDP, NECTIN3, NEO1, NES, NF1, NFASC, NFATC3, NFKB1, NFKB2, NFKBIA, NGEF, NGF, NIT2, NME1, NME2, NME6, NODAL, NOG, NOS2, NOTCH1, NOTCH2, NPY, NRAS, NRP1, NRXN1, NT5C1B, NT5C3A, NTRK1, NTRK2, NUCLEOLIN, NUDT2, NUDT9, OSMR, OXCT1, PAICS, PANK1, PAPSS1, PBRM1, PCK1, PCM1, PCNA, PDCD1, PDE5A, PDE6B, PDE6C, PDE6G, PDE6H, PDE8A, PDE9A, PDGFA, PDGFB, PDGFC, PDGFD, PDGFRA, PDGFRB, PDHA1, PDHB, PDPK1, PECAM1, PEMT, PER2, PFKM, PGD, PHKB, PHKG1, PHPT1, PIAS1, PIAS4, PIK3C2B, PIK3CA, PIK3CD, PITX2, PIWIL1, PKM, PKN2, PLA2G1B, PLA2G2A, PLA2G4A, PLAT, PLAU, PLXNA1, PLXNB1, PLXNB2, PNLIP, PNPT1, POFUT3, POLB, POLD3, POLE, POLE2, POLR1C, POLR2B, POLR2C, POLR2D, POLR2E, POLR2F, POLR2H, POLR2I, POLR3A, POLR3F, POT1, PPARA, PPARD, PPARGC1A, PPAT, PPL, PPP1CB, PPP1CC, PPP1R12A, PPP1R3B, PPP1R3D, PPP2CA, PPP2CB, PPP2R2A, PPP2R2C, PPP2R2D, PPP2R3A, PPP3CA, PPP3CB, PPP3R1, PRIM2, PRKACB, PRKAR1A, PRKCD, PRL, PRLR, PRMT7, PROS1, PRPS2, PSAT1, PSEN1, PSMA1, PSMA2, PSMA3, PSMA4, PSMA5, PSMA7, PSMB1, PSMB2, PSMB3, PSMB7, PSMC1, PSMC2, PSMC5, PSMC6, PSMD1, PSMD14, PSMD2, PSMD6, PSPH, PTK2, PTPN1, PTPN11, PTPN7, PTPRC, PTPRJ, PXN, RAB3B, RAC1, RAC2, RAC3, RAD50, RAF1, RAP1B, RASA1, RASA2, RASGRP3, RASSF5, RBL1, RBX1, RDH12, RDH14, RDX, REL, RELN, RGS3, RHOA, RHOQ, RIF1, RIPK1, ROBO1, ROBO2, ROCK1, ROCK2, RPA1, RPN2, RPS6, RPS6KA3, RPS6KA5, RRAS2, RRM2, RUVBL1, RXRG, RYR1, SAT1, SDC2, SDC3, SDHD, SEMA3A, SEMA3B, SEMA3C, SEMA3D, SEMA3E, SEMA3F, SEMA4D, SEMA4G, SEMA6A, SEMA6D, SEMA7A, SENP2, SFRP1, SFRP2, SGK1, SH3GL1, SHC1, SIAH1, SIRT2, SKP1, SLA, SLC2A1, SLIT2, SLIT3, SMAD1, SMAD2, SMAD3, SMAD5, SMAD6, SMAD9, SMPDL3B, SMURF1, SMURF2, SOCS1, SOCS3, SOCS4, SOCS6, SP1, SPRED1, SPRY1, SPRY2, SPTAN1, SREBF1, SRF, SRM, SSX2IP, ST6GAL1, STAM, STAM2, STAT4, STAT5B, STK11, STMN1, SUMO1, SYT1, TAB1, TAB2, TAL1, TAL2, TCF3, TCF7, TEC, TFPI, TGFB3, TGFBR1, TGFBR2, THBS1, THBS2, THBS4, THRA, THY1, TIAM1, TJAP1, TJP2, TLN1, TNC, TNFRSF11B, TNFRSF19, TNFRSF1B, TNFRSF6B, TNFRSF8, TNFSF10, TNFSF13B, TNFSF15, TNFSF8, TNR, TNXB, TP53, TPI1, TTN, TUBA8, TUBB, TUBB3, TYK2, UGGT1, UGT1A6, UNC5C, UPB1, VAV2, VAV3, VCAM1, VCL, VEGFA, VEGFD, VTN, WASF3, WIF1, WNT10A, WNT11, WNT2B, WNT3, WNT3A, WNT4, WNT5A, WNT6, WNT7A, WNT8A, WNT9A, XDH, XIAP, XYLB, YES1, ZYX
Column: 719468.f2.xls-Figures_Gene-Data-Pathway-Link-Gene
Caption: Click here for additional data file

Genes (1367): A2M, AACS, AADAC, AANAT, AARS1, ABAT, ABCA1, ABCA4, ABCA5, ABCB4, ABCB7, ABCC1, ABCC10, ABCC2, ABCD2, ABCD3, ABCG1, ACAA2, ACACA, ACACB, ACAD8, ACAD9, ACADL, ACADS, ACAT1, ACE, ACHE, ACLY, ACO1, ACO2, ACOX1, ACP6, ACSBG1, ACSL1, ACSL4, ACTA2, ACTG2, ACTN1, ACTN2, ACTN4, ACVR1, ACVR2B, ACYP1, ACYP2, ADAM17, ADCY5, ADCY9, ADCYAP1, ADD3, ADH1C, ADH5, ADHFE1, ADIPOQ, ADIPOR1, ADIPOR2, ADORA1, ADORA3, ADRA1A, ADRA1B, ADSL, AGA, AGL, AGMAT, AGPAT4, AGRN, AGTR1, AHCY, AIFM1, AIFM2, AKR1A1, AKR1B10, AKR1D1, AKT1, AKT2, AKT3, AKTIP, ALAS1, ALCAM, ALDH1A1, ALDH1A2, ALDH1A3, ALDH2, ALDH3A2, ALDH4A1, ALDH9A1, ALDOB, ALG6, ALLC, ALPL, ALS2, AMH, AMN, ANAPC10, ANAPC5, ANPEP, APP, ARC, ARF1, ARHGEF6, ARHGEF7, ARNT, ARPC3, ARSD, ASAH1, ASL, ATF2, ATF4, ATIC, ATM, ATP2A1, ATP2A2, ATP2B1, ATP2B4, ATP4B, ATP5F1A, ATP5F1C, ATP5MC1, ATP5PB, ATP5PD, ATP6V0A1, ATP6V0A2, ATP6V0B, ATP6V0D1, ATP6V1A, ATP6V1B2, ATP6V1C1, ATP6V1D, ATP6V1E1, ATP6V1G3, AVP, AXIN1, AXIN2, B3GALNT1, B3GAT1, B3GAT2, B3GAT3, B4GALT1, B4GALT2, BACE1, BACE2, BCAR1, BCHE, BCKDHA, BCKDHB, BCL10, BCL2L1, BCO1, BDH1, BDNF, BET1, BID, BIRC2, BLNK, BLVRA, BMAL1, BMAL2, BMP2, BMP4, BMP5, BMP7, BMPR1A, BMPR1B, BMPR2, BPNT1, BRCA1, BRD2, BRS3, BST1, BTD, BTK, BTNL2, BUB1, BUB1B, BUB3, C1GALT1, C1QA, C7, C8B, CA4, CA5B, CACNA1B, CACNA1C, CACYBP, CALCRL, CALM2, CAMK2A, CAMK2B, CAMKK2, CAPN1, CAPN2, CAPN3, CARD11, CARS1, CASP1, CASP2, CASP3, CASP6, CASP8, CASP9, CAV1, CAV2, CAV3, CBL, CCK, CCL20, CCL3, CCNA2, CCNB2, CCND1, CCND2, CCND3, CCNH, CD1A, CD247, CD28, CD3D, CD3E, CD4, CD40, CD40LG, CD44, CD47, CD5, CD81, CD8A, CD9, CD99, CDC16, CDC20, CDC27, CDC45, CDH2, CDH4, CDH5, CDK6, CDKN1B, CDKN2A, CEL, CER1, CFL2, CHAT, CHEK1, CHRD, CHRM2, CHRM3, CHRNA7, CHST10, CHST3, CHUK, CISH, CKB, CKMT1B, CKMT2, CLC, CLDN1, CLDN15, CLDN2, CLDN3, CLDN5, CLOCK, CMAS, CNOT4, CNTF, CNTN1, CNTN2, COL11A1, COL17A1, COL1A2, COL2A1, COL3A1, COL4A1, COL5A2, COL6A1, COL6A2, COL6A3, COMP, COMT, COPB1, COQ3, COQ7, COX6A1, COX6C, COX7A2L, CPE, CPEB1, CPM, CPOX, CPS1, CPT1A, CPZ, CREB1, CRH, CRHR1, CRHR2, CRK, CRY1, CRY2, CSK, CSNK1A1, CSNK1E, CSNK1G1, CSNK2A1, CSNK2A2, CTBS, CTH, CTNNA1, CTNNA2, CTNNB1, CTSD, CTTN, CUL3, CUTC, CXCL12, CXCL14, CXCL8, CXCR4, CYB5A, CYP11A1, CYP17A1, CYP1A1, CYP1A2, CYP26A1, CYP2C18, CYP7A1, DAAM2, DAG1, DAP, DARS1, DBH, DBI, DBT, DCK, DCXR, DDOST, DDX18, DDX47, DEGS1, DEGS2, DERA, DFFB, DGKD, DGKI, DHFR, DHODH, DHRS3, DHRS7, DIAPH2, DIAPH3, DKK1, DKK2, DLL1, DLST, DMD, DNMT1, DNMT3A, DNMT3B, DNTT, DOLPP1, DPAGT1, DPM1, DPYD, DPYS, DPYSL2, DRD4, DTX2, DTX3L, DUSP1, DUSP6, DYRK1A, ECI2, EDA, EDA2R, EDAR, EDEM1, EDN2, EDNRA, EDNRB, EFNA5, EFNB1, EFNB2, EGLN3, EHMT1, EIF2AK2, EIF4E2, EIF4EBP1, ELOC, ENO2, ENTPD1, ENTPD2, ENTPD5, ENTPD8, EP300, EPB41, EPHA2, EPHA3, EPHA4, EPHA5, EPHA6, EPHA7, EPHB1, EPHB2, EPHB3, EPHB6, ERBB4, ERCC3, ERO1A, ETNK1, ETS2, ETV6, EXOC3, EXOC4, F13A1, F2, F2RL1, F5, F7, F8, F9, FAH, FANCL, FAP, FARSB, FAS, FASLG, FASN, FBP1, FBP2, FCSK, FECH, FER, FGB, FGD3, FGF1, FGF10, FGF12, FGF13, FGF14, FGF18, FGF19, FGF2, FGF3, FGF4, FGF7, FGF9, FGFR1, FGFR2, FGFR3, FGG, FH, FHIT, FLNB, FLT1, FLT4, FMR1, FN1, FNDC3A, FOS, FOXA2, FOXO1, FSHB, FSHR, FST, FTCD, FTH1, FUT8, FYN, FZD1, FZD10, FZD2, FZD3, FZD4, FZD5, FZD6, FZD7, FZD8, FZD9, FZR1, GABRA1, GABRA6, GABRB1, GABRB3, GABRG1, GABRG2, GAD1, GAD2, GAL3ST2, GALM, GALNT1, GALNT12, GALNT16, GALNT18, GAPDH, GART, GATM, GC, GCG, GCH1, GCK, GCLM, GDF5, GFUS, GH1, GH2, GHR, GHSR, GIT1, GJA1, GJA4, GJA5, GJA8, GJB1, GJB6, GJC1, GK, GLG1, GLI1, GLI2, GLI3, GLO1, GLRB, GLUL, GMPS, GNA11, GNA13, GNAI1, GNAI2, GNAI3, GNAL, GNAS, GNPAT, GNPNAT1, GOSR1, GOT1, GOT2, GP9, GPLD1, GPR37, GPX4, GRB2, GRIA2, GRIA3, GRIA4, GRIN1, GRK4, GRM5, GRPR, GSN, GSTA1, GSTA3, GSTK1, GSTO1, GSTT1, GSTZ1, GTF2F2, GTF2H4, GTF2I, GUCY1A1, GUCY1B1, GYS1, GZMA, HAAO, HADHA, HADHB, HAGH, HAL, HARS1, HCRT, HCRTR2, HDAC1, HDAC2, HERC1, HERC2, HES1, HES5, HGD, HHIP, HIBADH, HINT1, HIPK2, HK1, HK2, HLA-DMA, HLCS, HMBS, HMGB2, HMGCL, HMGCR, HMGCS1, HMMR, HMOX1, HMX1, HNMT, HPRT1, HRAS, HS2ST1, HS3ST1, HS6ST2, HSD17B4, HSD17B7, HSD3B7, HSPA5, HSPA9, HSPB1, HSPB2, HTR4, HTRA3, IARS1, ICA1, ICE2, ICOSLG, ID1, ID2, ID3, ID4, IDH3A, IDI1, IDS, IFIH1, IFNAR1, IFNAR2, IFNG, IFNGR2, IFNLR1, IGF1, IGF1R, IHH, IK, IL10, IL10RB, IL12B, IL12RB2, IL13, IL13RA1, IL15, IL17A, IL17RA, IL1B, IL1R1, IL2, IL20RA, IL21, IL22RA1, IL23R, IL2RG, IL4, IL6, IL6ST, ILK, IMPA1, INHBA, INPP5B, INPP5E, INS, INSR, ITCH, ITGA1, ITGA11, ITGA3, ITGA4, ITGA6, ITGA8, ITGA9, ITGAV, ITGB1, ITGB3, ITGB5, ITPA, ITPKA, ITPR1, JAG1, JAG2, JAK1, JAK2, JAM2, KARS1, KAT2A, KAT2B, KAT6A, KAT6B, KDR, KIT, KITLG, KLHL27, KMT2C, KRT14, KRT15, KRT19, LAMA1, LAMB2, LAMC1, LAMC2, LARS1, LCAT, LCMT1, LCP2, LCT, LDHA, LDHB, LEF1, LEFTY2, LEP, LEPR, LFNG, LGALS1, LGALS3, LHCGR, LIFR, LIMK1, LIMK2, LLGL2, LMNA, LMNB1, LMNB2, LMO7, LOX, LPAR4, LPAR6, LPL, LRP1, LRP2, LRPAP1, LSS, LTA4H, LYN, MAD2L1, MAEA, MAFA, MAGI3, MAL2, MAML1, MAN1A1, MANBA, MAOA, MAP2, MAP2K1, MAP2K2, MAP2K3, MAP3K2, MAP3K3, MAP3K4, MAP3K7, MAP4, MAPK1, MAPK11, MAPK14, MAPK8IP3, MAPK9, MAPKAPK5, MASP1, MASP2, MBD2, MBP, MC4R, MCCC1, MCEE, MCM2, MCM3, MCM5, MCM6, MDH1, MDH2, MDM2, ME1, MGAT3, MGAT5, MGLL, MIB1, MID1, MID2, MME, MMP2, MMP7, MMP9, MNX1, MPL, MRAS, MRM2, MRPL13, MRPL14, MRPL3, MRPS9, MST1, MTHFS, MTMR6, MTNR1A, MTNR1B, MUC1, MYH10, MYH9, MYLIP, MYLK, MYLK2, MYT1, NAAA, NAMPT, NANS, NAPB, NCSTN, NDE1, NDP, NDST2, NDUFA5, NDUFA7, NDUFA9, NDUFB10, NDUFB2, NDUFB3, NDUFB5, NDUFB6, NDUFB8, NDUFC2, NDUFS1, NDUFS3, NDUFS4, NDUFS6, NDUFV2, NECTIN3, NEDD4L, NEFM, NEO1, NES, NEUROD1, NF1, NFASC, NFATC3, NFE2L2, NFKB1, NFKB2, NFKBIA, NGEF, NGF, NIT2, NME1, NME2, NME6, NMT2, NMU, NODAL, NOG, NOS2, NOTCH1, NOTCH2, NPFFR1, NPY, NPY5R, NQO2, NR3C1, NR5A2, NRAS, NRP1, NRXN1, NSF, NT5C1B, NT5C3A, NTRK1, NTRK2, NTS, NUCLEOLIN, NUDC, NUDT2, NUDT9, NUMB, OAT, OCRL, ODC1, OLAH, OPTC, ORC2, ORC6, OSMR, OTC, OXCT1, P2RX4, P2RY1, P2RY6, P4HA1, P4HA2, PAFAH1B1, PAH, PAICS, PAM, PANK1, PAPSS1, PARK7, PAX6, PBRM1, PCK1, PCM1, PCNA, PDCD1, PDE5A, PDE6B, PDE6C, PDE6G, PDE6H, PDE8A, PDE9A, PDGFA, PDGFB, PDGFC, PDGFD, PDGFRA, PDGFRB, PDHA1, PDHB, PDPK1, PECAM1, PEMT, PER2, PFKM, PGD, PGM2L1, PHB1, PHKB, PHKG1, PHOSPHO1, PHPT1, PIAS1, PIAS4, PIGC, PIGP, PIGW, PIGX, PIK3C2B, PIK3CA, PIK3CD, PITX2, PIWIL1, PKM, PKN2, PLA2G1B, PLA2G2A, PLA2G4A, PLA2G7, PLAT, PLAU, PLK2, PLOD1, PLOD2, PLXNA1, PLXNB1, PLXNB2, PMCH, PNLIP, PNPT1, POFUT3, POLB, POLD3, POLE, POLE2, POLG, POLH, POLK, POLR1C, POLR2B, POLR2C, POLR2D, POLR2E, POLR2F, POLR2H, POLR2I, POLR3A, POLR3F, PON2, POP1, POT1, PPARA, PPARD, PPARGC1A, PPAT, PPL, PPP1CB, PPP1CC, PPP1R12A, PPP1R3B, PPP1R3D, PPP2CA, PPP2CB, PPP2R2A, PPP2R2C, PPP2R2D, PPP2R3A, PPP3CA, PPP3CB, PPP3R1, PRIM2, PRKACB, PRKAR1A, PRKCD, PRKDC, PRL, PRLR, PRMT7, PRNP, PROS1, PRPS2, PSAT1, PSEN1, PSEN2, PSMA1, PSMA2, PSMA3, PSMA4, PSMA5, PSMA7, PSMB1, PSMB2, PSMB3, PSMB7, PSMC1, PSMC2, PSMC5, PSMC6, PSMD1, PSMD14, PSMD2, PSMD6, PSPH, PTCH1, PTCH2, PTGDS, PTGES, PTGS2, PTK2, PTPN1, PTPN11, PTPN7, PTPRC, PTPRJ, PTTG1, PXN, QDPR, RAB23, RAB3B, RAC1, RAC2, RAC3, RAD17, RAD50, RAD54B, RAF1, RAP1B, RASA1, RASA2, RASGRP3, RASSF5, RB1, RBL1, RBX1, RDH12, RDH14, RDX, REL, RELN, RERE, REV1, RFK, RFNG, RGS3, RHOA, RHOQ, RIBC2, RIF1, RIPK1, ROBO1, ROBO2, ROCK1, ROCK2, RPA1, RPA3, RPL10A, RPL12, RPL13, RPL14, RPL17, RPL18A, RPL22, RPL26L1, RPL27, RPL30, RPL31, RPL32, RPL35, RPL35A, RPL36, RPL36AL, RPL39, RPL3L, RPL4, RPL5, RPL6, RPL7, RPL7A, RPL8, RPLP1, RPN2, RPS13, RPS15, RPS17, RPS21, RPS27A, RPS27L, RPS3, RPS6, RPS6KA3, RPS6KA5, RPS8, RRAS2, RRM2, RUVBL1, RXRG, RYR1, RYR3, SACS, SAT1, SCLY, SCN2A, SDC2, SDC3, SDHD, SEC11A, SEC11C, SEC61A2, SEC61B, SEMA3A, SEMA3B, SEMA3C, SEMA3D, SEMA3E, SEMA3F, SEMA4D, SEMA4G, SEMA6A, SEMA6D, SEMA7A, SENP2, SETDB1, SETX, SFRP1, SFRP2, SGK1, SGMS1, SGPL1, SH3GL1, SHC1, SHH, SIAH1, SIRT2, SKP1, SKP2, SLA, SLC2A1, SLC2A2, SLC33A1, SLC8A3, SLIT2, SLIT3, SMAD1, SMAD2, SMAD3, SMAD5, SMAD6, SMAD9, SMARCA2, SMARCA5, SMC1A, SMC1B, SMPDL3B, SMURF1, SMURF2, SNAP25, SNCA, SNCAIP, SNRNP200, SNW1, SOCS1, SOCS3, SOCS4, SOCS6, SORD, SP1, SPCS1, SPCS2, SPCS3, SPRED1, SPRY1, SPRY2, SPTAN1, SPTLC2, SREBF1, SRF, SRM, SRP68, SRP72, SST, SSTR2, SSTR3, SSTR5, SSX2IP, ST3GAL1, ST3GAL2, ST3GAL3, ST3GAL4, ST3GAL5, ST3GAL6, ST6GAL1, ST6GALNAC1, ST6GALNAC3, ST6GALNAC4, ST6GALNAC5, ST8SIA1, ST8SIA5, STAM, STAM2, STAT4, STAT5B, STK11, STMN1, STX16, STX18, STX2, STX6, STX7, SUCLA2, SUCLG1, SUFU, SULT1B1, SUMO1, SYNJ1, SYT1, TAB1, TAB2, TAC1, TACR1, TAF1, TAF11, TAF13, TAF7, TAL1, TAL2, TANK, TARS3, TBPL1, TCF3, TCF7, TEC, TENT4A, TFPI, TFRC, TGFB3, TGFBR1, TGFBR2, TGM2, TH, THBS1, THBS2, THBS4, THPO, THRA, THY1, TIAM1, TIRAP, TJAP1, TJP2, TK1, TLN1, TLR1, TLR2, TLR3, TLR4, TLR5, TLR7, TMLHE, TNC, TNFRSF11B, TNFRSF19, TNFRSF1B, TNFRSF6B, TNFRSF8, TNFSF10, TNFSF13B, TNFSF15, TNFSF8, TNNC1, TNNC2, TNR, TNXB, TOLLIP, TP53, TPH1, TPH2, TPI1, TPK1, TRAF7, TRH, TRHR, TRIM23, TRIO, TRPA1, TRPC1, TRPV1, TSHB, TTN, TUBA8, TUBB, TUBB3, TYK2, TYMS, UBA3, UBA52, UBB, UBE2D1, UBE2L3, UGCG, UGDH, UGGT1, UGP2, UGT1A6, UHRF1, ULK1, UNC5C, UPB1, UPP1, UPP2, UQCRFS1, VAMP2, VAV2, VAV3, VCAM1, VCL, VDAC1, VDAC2, VDAC3, VEGFA, VEGFD, VIP, VIPR1, VIPR2, VKORC1, VTN, WARS1, WASF3, WIF1, WNT10A, WNT11, WNT2B, WNT3, WNT3A, WNT4, WNT5A, WNT6, WNT7A, WNT8A, WNT9A, WWP1, XDH, XIAP, XYLB, XYLT1, XYLT2, YARS1, YES1, YWHAB, YWHAE, YWHAH, YWHAQ, ZYX
Column: 719468.f2.xls-No_pathways_per_gene-Gene; 719468.f2.xls-No_genes_per_pathway-Gene; 719468.f2.xls-Gene-Pathway-Microarray-Gene
Caption: Click here for additional data file

Paper: PMC2775695
